Paper: PMC12903875
Source: Rummagene, which extracts columns of genes from supplementary tables. Genes are given as human symbols even where the study used another organism, and not in the table's order.

Column: RA-016-D5RA09649A-s001.pdf-4-Target_Name
Genes (5): TNF, TP53, ALB, EGFR, AKT1
